Source: Rummagene, which extracts columns of genes from supplementary tables. Genes are given as human symbols even where the study used another organism, and not in the table's order.

Genes (6): F5, F7, F8, ATP5PF, F2, F3
Column: pharmaceutics-16-00910.nxml-Table_2-Batch

Paper: PMC11280014
